Paper: PMC7696686
Source: Rummagene, which extracts columns of genes from supplementary tables. Genes are given as human symbols even where the study used another organism, and not in the table's order.

Column: ijms-21-08599.nxml--Gene
Caption: expression was analyzed by the comparative CT method. The primers used are presented in **Table 1**  The primers used to determine the expression of genes by qRT-PCR in this studyHIF1aFAKRho AROCK1Rac1MMP2MMP9HO-1HO-2SOD1ABCB10IP3RMCUDrp1Opa1PINK1PARKINGAPDH
Genes (11): MMP9, PTK2, ABCB10, PINK1, HMOX2, HMOX1, MCU, ROCK1, SOD1, MMP2, GAPDH
